Paper: PMC12511020
Gene lists read by software from the paper's tables and supplementary files (Rummagene). Names were converted to human gene symbols, whatever the organism studied; row order is not kept.

Column: fphar-16-1608376.nxml-TABLE_1-Gene_name
Genes (8): TJP2 TBCD CDK4 SYNPO ECT2 FZD4 CCND1 C1QTNF5

Column: fphar-16-1608376.nxml-TABLE_2-Gene_name
Genes (8): RPGRIP1L PARD3 ARHGEF2 ASH1L CLDND1 OCLN PMP22 UBN1
